Paper: PMC9880979
Gene lists read by software from the paper's tables and supplementary files (Rummagene). Names were converted to human gene symbols, whatever the organism studied; row order is not kept.

Column: main.nxml--Primer_for_RT-PCR_mouse
Caption: using the ΔΔCt method. The primer sequences used in this experiment are listed in **Table 2**  Primers Used for Quantitative RT-PCRGDNFBDNFIL-6IL-1βIL-13IL-10Caspase 3SurvivinGAPDH
Genes (6): IL6 GAPDH IL13 IL10 BDNF GDNF
